Paper: PMC12285165
Gene lists read by software from the paper's tables and supplementary files (Rummagene). Names were converted to human gene symbols, whatever the organism studied; row order is not kept.

Column: 13058_2025_2085_MOESM5_ESM.pdf-0-Gene
Genes (42): CDK4 CCNH CDC25A CCNG2 ABL1 CCND3 CDK1 CDK6 ANAPC2 CDK5RAP1 CCNA2 AURKB CCNT1 BRCA2 BIRC5 CCNG1 CDKN2A BCL2 BRCA1 ATM CCND2 CDC34 ATR CDK7 BCCIP CDK5R1 CASP3 CDKN1A CDK8 CCNB2 CDC6 CCNC CDK2 CCNE1 AURKA CDC25C CDC16 CCNF CCNB1 CDC20 CCND1 CDKN1B

Column: 13058_2025_2085_MOESM5_ESM.pdf-1-CDKN2B
Genes (43): GADD45A MDM2 CKS1B RBBP8 TFDP1 MRE11 CUL2 MAD2L2 CKS2 CHEK2 WEE1 MCM4 CUL1 RB1 RAD1 KPNA2 B2M STMN1 HUS1 TFDP2 ACTB RAD51 E2F4 MKI67 RBL1 MCM3 NBN CHEK1 RBL2 MAD2L1 KNTC1 RAD9A CUL3 MCM2 SKP2 GTSE1 TP53 E2F1 RAD17 SERTAD1 CDKN3 MCM5 MNAT1

Column: 13058_2025_2085_MOESM7_ESM.pdf-0-Unnamed_1
Genes (21): DDX24 PARP1 KRT8 HSPB1 NONO FARSA TNRC6B HSPA1A SLC25A11 RAI2 AP2B1 HSPA9 CTBP1 NUDT21 UPF1 HSPA8 FXR1 COL17A1 CLTC HSPA5 SFPQ
